Paper: PMC11122107
Source: Rummagene, which extracts columns of genes from supplementary tables. Genes are given as human symbols even where the study used another organism, and not in the table's order.

Column: life-14-00624.nxml-Table_3-STRING_Abbreviation
Genes (15): ALB APOA2 APOB C1QB CFP F13A1 F2 FGA HPX ITIH1 ITIH2 ORM1 PRSS1 RBP4 SERPINA10
